Paper: PMC8629226
Source: Rummagene, which extracts columns of genes from supplementary tables. Genes are given as human symbols even where the study used another organism, and not in the table's order.

Column: pone.0260500.s037.xlsx-DEG_DESeq2_Pre-tissue_LUSC-GeneName
Caption: (n = 3) compared to nonresponders (n = 10) (S15A and S15B Fig and **S11 Table**)  The lists of DEGs identified from pretreatment tumor tissue of LUSC patients.(XLSX)  Click here for additional data file
Genes (377): ABCA6, ACER2, ADAM12, ADAMTS12, ADAMTS14, ADAMTSL1, ADCY1, ADCY4, ADCY8, ADGRA2, ADRA2A, ADRB1, AEBP1, AHSG, AIRE, AKR1C8, ALOX15, ALPK2, ANGPT4, ANKRD33, ANXA10, AOC3, APCDD1L, APLNR, AQP10, ARAP3, AREG, ARHGEF40, ARL14, ASPA, ATP5MK, ATP8A1, ATP8A2, ATXN1, B3GNT3, B4GALNT2, BEND6, BGN, BMERB1, BOC, BRINP1, BTBD19, C1QTNF1, C3orf80, C9orf50, CACNA1C, CACNA1G, CADM3, CALB2, CAPN9, CCL17, CCL18, CCL23, CEMIP, CFI, CGN, CH25H, CKMT2, CLDN11, CLDN14, COL15A1, COL18A1, COL1A1, COL1A2, COL24A1, COL4A1, COL4A2, COL6A2, COL6A3, COL9A1, COLGALT2, CPE, CPNE5, CPXM1, CPXM2, CRABP2, CRACD, CREG2, CRISPLD2, CSMD2, CTHRC1, CTSK, CUBN, CYP1B1, DAB1, DACH1, DCHS2, DCLK1, DDR2, DLG4, DMAC2, DNAJC6, DNHD1, DOK5, DOK6, DPP4, DPT, DTX1, DUSP6, EBF1, EDA2R, EDAR, EFCC1, ELFN1, EMILIN1, ENC1, ENDOU, EPHB1, EPS8, ERCC8, EREG, ERN2, ERP27, ERVH48-1, EYA2, FAM110B, FAM124B, FAP, FBLN1, FEZ1, FGF7, FHDC1, FHL1, FIBIN, FILIP1L, FMN1, FOXA2, GALNT5, GAPT, GGN, GGT5, GLB1L3, GPR50, GSTM5, GUCY1A1, GUCY1B1, HAS2, HEPH, HGD, HIC1, HMCN2, HOXB2, HS3ST3A1, HSPA2, HSPBP1, IAH1, IDO1, IL17REL, IL18R1, IL1R1, IL24, IL40, IL7R, IMPA2, INSYN2A, IRAG1, ISLR2, ITPR1, JAM3, KALRN, KCNJ2, KCNJ3, KCNK2, KCNT1, KIAA1755, KITLG, KLF11, KLHDC8A, KLHL22, KLHL29, KRT79, LAMA4, LAMB4, LAMP5, LAYN, LBH, LBP, LCN12, LEF1, LGI2, LIN7A, LIPG, LIPH, LOXL1, LRIG1, LRRC15, LRRC32, LRRC66, LRRIQ1, LYVE1, LZTS1, MAGEH1, MAL, MAML2, MAOB, MEDAG, MFAP4, MME, MMP2, MROH7, MS4A2, MSX2, MUC20, MUC21, MUSK, MXRA5, MXRA8, MYBPC2, MYO16, MYO18A, MYO1H, NAALADL2, NAV2, NAV3, NBEA, NECAB2, NFATC4, NHLH2, NHSL2, NOX5, NR0B1, NRG1, NRP2, NT5DC4, NTS, OPRK1, PADI3, PAEP, PALLD, PCDHB5, PCOLCE, PDLIM3, PDZK1, PGAP6, PHACTR1, PHEX, PKNOX2, PLA2G4F, PLAT, PLEKHG1, PLIN4, PM20D1, PNMA8B, POLD1, POSTN, POTEF, PPARGC1A, PRDM16, PRICKLE1, PRKCA, PRR15L, PRRX1, PSG2, PTCHD4, PTGIR, PTGIS, PTGS1, PXDN, PYGM, RAB44, RAB7B, RAB9B, RAI2, RARRES2, RBMS3, RBP1, RFX8, RGS4, RHBG, RHOBTB1, RIPOR3, RNF150, RPS21, RSPO4, RUNX2, RYR2, S1PR3, SAXO1, SCART1, SCG2, SCML2, SCN2B, SCNN1A, SCT, SDK2, SEMA7A, SERPINF1, SERPINF2, SFRP4, SGCD, SHANK1, SHISA3, SHISA8, SHROOM4, SIGLEC14, SIGLEC6, SLC1A2, SLC26A9, SLC2A10, SLC38A11, SLC45A3, SLC5A10, SLC5A2, SLC9A4, SLFN5, SLIT2, SLIT3, SLITRK2, SMOC1, SMOC2, SNCG, SOCS2, SORCS3, SOX11, SPESP1, SPON2, SPRED3, SPSB4, SRPX, SRPX2, ST3GAL1, ST8SIA6, STAT4, STC1, STON1, STX19, STX1B, SULF1, SULT1A2, SUSD2, SVOPL, SYTL2, SYTL4, TAF5, TAGLN, TARS3, TDO2, THBS2, THBS4, THY1, TIMP1, TINAGL1, TMC6, TMEM119, TMEM158, TMEM163, TMTC1, TNC, TNFAIP6, TNFRSF13C, TNFRSF19, TNIK, TPRG1, TPSAB1, TREML4, TRIM38, TSPAN11, TWIST2, TYRP1, UBQLNL, UPK3B, VASN, VEGFC, VWA1, VWCE, WDR41, WIF1, WNT4, XPNPEP2, ZCCHC18, ZHX2, ZNF519, ZNF521, ZNF584, ZNF749, ZNF787, ZNF860

Column: pone.0260500.s029.xlsx-DEG_DESeq2_Pre-WB_LUAD-GeneName
Caption: (n = 5) compared to nonresponders (n = 15) (S5C and S5D Fig and **S3 Table**)  The lists of DEGs identified from pretreatment whole blood of LUAD patients.(XLSX)  Click here for additional data file
Genes (51): AHSP, AKR7A3, ALDH8A1, ARL6IP4, BNIP3L, BPGM, C1QTNF6, C9orf78, CALML6, CCDC78, CCL28, CKB, CLBA1, CTH, CTNNAL1, CTSL, CYP2D6, DLEC1, GARIN1A, GARNL3, GATA1, GSPT1, GYPB, HBD, HEMGN, IDO1, IFIT1B, LASP1NB, LCN10, MYCBPAP, N4BP3, NEIL1, OASL, PAQR6, PARP14, PLXDC1, POU5F1, PPFIA4, REEP6, ROBO3, SCART1, SLC5A10, SLC9A5, SMIM5, SOX6, STAC, TENT5C, TEX52, TUB, VMO1, WARS1

Column: pone.0260500.s028.xlsx-DEG_DESeq2_Pre-tissue_LUAD-GeneName
Caption: (n = 4) compared to nonresponders (n = 11) (S5A and S5B Fig and **S2 Table**)  The lists of DEGs identified from pretreatment tumor tissue of LUAD patients.(XLSX)  Click here for additional data file
Genes (11): ADCYAP1, ALKBH4, CAMK2B, EEF1A2, FSIP2, GSTM1, PIP, POLRMT, RGS7, SNAPC1, TMEM59L

Column: pone.0260500.s030.xlsx-DEG_DESeq2_On-WB_LUAD-GeneName
Caption: (n = 4) compared to nonresponders (n = 11) (S5E and S5F Fig and **S4 Table**)  The lists of DEGs identified from on-treatment whole blood of LUAD patients.(XLSX)  Click here for additional data file
Genes (133): ACER3, ADGRA2, AEBP1, AGRN, AIM2, AK5, ALS2CL, AMIGO1, ANKRD22, ANO9, APBB1, AQP3, ARG1, ARHGEF4, ASPDH, BACH2, BMP8A, BMX, CACNA1H, CARMIL2, CASTOR1, CCR7, CD22, CD248, CEP170B, CLEC17A, CLEC4D, CLEC4E, CNOT12, COL6A1, CORO2B, CR2, CRIP2, CXCR5, DBNDD1, DCHS1, DIRAS1, DNM1, DOCK3, EEIG1, ENGASE, EPHX2, FBF1, FBXL16, FCGBP, FCMR, FLNB, FLT4, GPSM1, HIP1R, IGFBP3, IL11RA, IL1R2, IRAK3, ISM1, KANK3, KIR3DL1, LAMC3, LARGE2, LDLRAP1, LRRN3, LSR, LTBP3, LZTS1, MAN1C1, MC1R, MICAL3, MMP11, MS4A4A, N4BP3, NBPF15, NEIL1, NELL2, NIBAN3, NOG, NPTXR, NR1D1, NR3C2, OBSCN, PDGFC, PDSS1, PIK3C2B, PKD1, PLCH2, PLEKHB1, PLEKHG5, PLXDC1, PLXNA1, PNPLA7, POLRMT, POU6F1, PPFIA3, PPFIA4, PPFIBP1, PRRT1, PSD, PSTPIP2, QTMAN, RAP1GAP, RHPN1, SACK1G, SCART1, SCNN1D, SDK2, SH2D3A, SIGLEC1, SLC22A17, SLC29A2, SLC5A10, SLC5A5, SMPDL3A, SNPH, SORBS3, SPEG, SPTBN1, SSTR3, SYNGAP1, TAMALIN, TCF7, TCL1B, TLE2, TMEM204, TMT1B, TNFAIP6, TNFRSF13C, TSPAN18, TTC9, WFS1, WNT10A, WNT7A, WWC1, ZFR2, ZMAT4
